Paper: PMC11208630
Gene lists read by software from the paper's tables and supplementary files (Rummagene). Names were converted to human gene symbols, whatever the organism studied; row order is not kept.

Column: Table_3.XLSX-Sheet2-gene_name
Genes (129): ADIPOQ ANKFN1 ASB11 BHLHA9 BMP10 BRDT C9 CA9 CALCA CCKBR CCR3 CD164L2 CDH10 CDH17 CDH18 CEACAM7 CHGA CHODL CHRM2 CLCA1 CLDN18 CLEC1B CLEC4G CLEC4M CLPS CPA2 CRHBP CRISP3 CT55 CT83 DCAF8L1 DCC DGAT2L6 EDDM3A EPHA6 FGF23 FGF4 FGF5 FTHL17 GABRA5 GABRB3 GAGE1 GAGE2A GAL GDF2 GPR50 HAMP HCN4 HDGFL1 HHIPL2 HNRNPCL3 HOXB13 HOXB9 HSPB3 IL31 INS-IGF2 KLK3 KRT12 KRT20 KRT34 LEP LGALS14 LUZP4 MAGEB17 MAGEC1 MAGEC2 MAGEC3 MARCO MATN3 MGAM2 MT1B MT1E MT1F MT1G MT1H MT1M MT1X MT2A MUC2 MUCL1 MUCL3 MYO3A NAA11 NHLH2 NKX6-3 OR56A3 P2RY4 PAGE2 PAGE2B PAK5 PAX3 PCSK1 PLA2G2A PNMA6F PROK1 PRSS2 PRSS56 PTPRT PZP REG1A REG1B RHOXF2B RNF17 SAA1 SAA2 SAA2-SAA4 SEMA3E SEPTIN14 SERPINB11 SERPINB3 SH3GL3 SLC38A8 SLC6A3 SLITRK1 SORCS3 SPATA31D1 SPOCK3 SPRR2A TEX15 TMEM207 TSPY2 TUBA3C TUNAR UBE2U VAT1L WIF1 WNT7B ZCCHC12 ZPLD1
